Paper: PMC1716188
Source: Rummagene, which extracts columns of genes from supplementary tables. Genes are given as human symbols even where the study used another organism, and not in the table's order.

Column: pmed.0030486.st003.xls-Sheet1-Unnamed_4; pmed.0030486.st003.xls-Sheet1-Unnamed_6
Caption: genes was 0.11 and the delta value used to identify significant genes was 0.54 (**Table S3**)  SAM Analysis of 5-Aza Gene Set in Primary TumorsSAM analysis of 5-aza-induction gene set in primary tumors and companion normal lung.(159 KB XLS)  Click here for additional data file
Genes (88): ADRB2, AJUBA, AKAP12, ALDH1A3, ANXA3, AREG, ARMCX1, ARRDC4, BAZ1A, BMP2, BNC1, CAVIN3, CCN2, CD109, CD24, CDIP1, CDKN1C, CTSZ, CXCL1, DDX18, DMD, DSP, DUSP1, DUSP23, EHF, EPAS1, EPCAM, EPPK1, F3, FCER1G, FHL1, FOSB, GNA15, GPRC5A, GPX1, H2AC18, HES2, HIP1R, HOXA3, IGFBP3, IL17D, JAG1, KLF11, KLF4, KRT19, KRT7, LGALS8, LGALSL, LHFPL6, LRRC8C, LY6K, MAF, MAL2, MCAM, MLLT11, MSX1, MYO5C, NEFL, NOL3, NOTCH1, PGF, PLAU, PPIG, PTGS2, PTHLH, PYCARD, RGCC, RNASET2, S100A6, SERPINB5, SERPINE2, SERPINI1, SLC35D1, SLCO3A1, SNCA, SPINT2, TFPI2, THBS1, TIMP3, TJP2, TPM2, TWIST1, ULBP2, VCAN, WNT9A, ZNF256, ZNF268, ZNF559

Column: pmed.0030486.st002.xls-Table_S2-Unnamed_6
Caption: 0.65 or higher. The remaining 132 transcripts correspond to genes (listed in Figure 3; **Table S2**)  Raw Data for Figure 3 Raw data underlying the heat map in Figure 3.(114 KB XLS)  Click here for additional data file
Genes (129): ADRB2, AJUBA, AKAP12, AQP3, AREG, ARRDC4, ATOH8, ATXN7, BAZ1A, BEX4, BIK, BMP2K, BNC1, BOLL, CCN2, CCNA1, CD24, CDH1, CDKN1A, CHST11, COL1A1, CTSZ, CYLD, CYP24A1, DDX18, DGKH, DKK3, DLL1, DLX2, DNAJA4, DRC9, DSP, DUSP1, DUSP10, DUSP23, EFS, EPCAM, EPPK1, EPS8L2, EREG, F2R, F2RL1, F3, FAM43A, FBXL13, FBXO32, FHL1, FHL2, FOXA2, GJB2, GPR176, GPX1, H2AC11, HECW2, IGFBP3, IGFBP7, IGSF9, IL17D, JAG1, KIF5B, KLF4, KRT19, LAMA1, LAMB4, LGALSL, LOX, LRRC8C, MAF, MAL2, MAP3K2, MARK1, MAST4, MLLT11, MSX1, MT1E, MYO5C, NANOS1, NHLH2, NOX5, NPTX1, NRCAM, PAX8, PEG3, PGF, PHLDA1, PLCXD2, PTGS2, RCBTB2, RGCC, RHOBTB3, RHOXF1, RIPK4, RNASET2, RUNX1, SALL3, SDR16C5, SERPINE2, SERPINI1, SFRP1, SLC25A31, SLC35D1, SLC9A3, SOX15, SPHK1, SPINT2, TACSTD2, TBC1D14, TDRD6, TFAP2C, TFPI2, THBD, THBS1, TIMP3, TJP2, TPM2, TTC3, TWIST1, ULBP2, VCAN, WNT9A, ZDHHC11, ZNF22, ZNF256, ZNF432, ZNF502, ZNF557, ZNF559, ZNF573, ZNF711

Column: pmed.0030486.sd001.xls-Sheet1-Unnamed_3
Caption: PCR conditions and primer sequences may be found in **Protocol S1**  Primer Sequences and PCR Conditions for MSP(54 KB XLS)  Click here for additional data file
Genes (44): ADRB2, ALDH1A3, BIK, BNC1, BRD2, CCDC85B, CCNA1, CD24, CDKN1C, CTSZ, DUSP1, EPAS1, GAPDH, GCAT, GNG11, GPX1, HS3ST3B1, IL6R, IRS1, IRX4, JAG1, KLF11, KRT8, LHFPL6, LOX, LRCH4, MAF, MSX1, NRCAM, PGF, PHLDA1, PLAGL1, RGCC, RNASET2, SLCO3A1, SOX15, TBX1, TFPI2, TJP2, TKTL1, TWIST1, VCAN, WNT9A, ZNF22
